Gene lists read by software from the paper's tables and supplementary files (Rummagene). Names were converted to human gene symbols, whatever the organism studied; row order is not kept.

Genes (6): ENO4, HK2, LDHA, PFKFB3, PFKM, PGK1
Column: 41419_2017_250_MOESM3_ESM.docx-1-Gene
Caption: Supplemental table

Paper: PMC5833380
